Paper: PMC6498877
Gene lists read by software from the paper's tables and supplementary files (Rummagene). Names were converted to human gene symbols, whatever the organism studied; row order is not kept.

Column: fonc-09-00321.nxml--Gene
Caption: to describe alterations of several genes involved in transcriptional regulation and cell signaling pathways (**Table 2**)  Mutated genes in BCR-ABL1-negative myeloproliferative neoplasms (MPNs)ASXL1DNMT3AEZH2IDH1IDH2TET2SF3B1SRSF2U2AF1ZRSR2CEBPARUNX1TP53CBLKITNF1NRAS/KRASSH2B3/LNK
Genes (16): ASXL1 CBL CEBPA DNMT3A EZH2 IDH1 IDH2 KIT NF1 RUNX1 SF3B1 SRSF2 TET2 TP53 U2AF1 ZRSR2
